Source: Rummagene, which extracts columns of genes from supplementary tables. Genes are given as human symbols even where the study used another organism, and not in the table's order.

Genes (135): ACE ADAMTS4 ADAMTS9 ADAMTSL2 ADORA2A ALDH6A1 ANO1 APCDD1L APLF AQP2 ARHGAP31 ATP2A3 BDKRB2 BNIP3L C11orf96 C2CD4B CAPN5 CDH12 CHAT CHRM1 CHRM3 CMKLR1 CNN1 CNTNAP2 COL16A1 COL23A1 COL2A1 COL9A3 CRABP1 CREB5 CRH CRISPLD2 CSPG4 CTCFL DCLK3 DGKA DGKK DYSF EGFL7 ELN EMP3 ENG ERBB3 FAM161B FBLN2 FRAS1 FRZB FUT1 GEM GPBAR1 GPR37L1 GPR4 GPRC5C IGF2 IGSF21 IL2RB INSM1 ITGA11 ITGA9 ITGB5 JAG1 KCND3 KCNH6 KCNJ5 KCNN3 KITLG KRT16 LFNG LOXL2 LRRTM4 LYN MYLK3 NEDD9 NID2 NIPA2 NKD1 NR4A3 NRXN3 OLFM1 OLFML2A P2RY6 PAPPA2 PDZD2 PDZD7 PEAR1 PHLDB2 PLCH2 PLEKHF2 PLXND1 PMEL PRICKLE1 PROM1 PRR11 QPCT RD3 RNF38 SCUBE1 SEL1L3 SEMA5B SGK2 SH2D7 SH3TC2 SLC2A1 SLC38A3 SLC66A3 SP7 SPTB SUSD2 TBX4 TCF4 TCF7L1 TEAD3 TESC TEX19 TGFA THSD7A TIMP3 TMC6 TMEM132C TMEM204 TNNT3 TOX TRIM55 TRPV2 UBTD1 VIM VWF WFIKKN2 WIPF3 WNT11 WNT5B WSCD2 YOD1 ZCCHC24 ZNF385A
Column: MOL2-19-808-s001.xlsx-Kelly-DDC

Genes (309): ABCA5 ABCC8 ABLIM1 ABT1 ABTB3 ADAMTSL2 AKAP19 ALDH1A3 ALG9 ANGPT1 ANKRD18B ANP32E APOBEC3B APOL4 AQP2 AQP5 ARHGAP11A ARHGAP28 ARHGAP36 ATAD2 AURKA B3GNT7 BEND3 BICC1 BLM BMP7 BNIP3L BRIP1 BUB1B C1QL1 C6 C7 CACFD1 CACHD1 CACNG4 CAMK4 CCDC157 CCDC3 CCNA2 CCNB1 CCNE2 CCNF CD36 CD9 CD96 CDC20 CDC25A CDC6 CDCA3 CDK1 CEND1 CENPE CENPF CENPM CENPU CFAP95 CGN CGNL1 CHGA CHRM1 CHRNA1 CLDN11 CLGN CLSPN CNKSR3 CNTN4 CNTNAP2 COL19A1 COL6A6 CORO6 CP CPM CRISPLD1 CRISPLD2 CSPG4 CTSV DBH DDC DEK DENND2A DHFR DIAPH3 DLL3 DOK4 DPP4 DPYSL5 DRGX DTL E2F2 E2F8 EFCAB14 EGFLAM ELN EML5 EPB41 EPHA8 EPHB2 ESCO2 ESPL1 EXO1 EYA1 F8 FAIM2 FAM111B FAM117B FAM163B FAXC FEN1 FGD4 FILIP1L FLRT3 FNDC5 FOXM1 FOXO3 FREM1 FRMD3 FRMPD1 FRRS1L FUT9 FXYD6 GDF10 GDNF GJC1 GLI3 GMNN GNG8 GPRC5B GREM2 GRIP1 HAND1 HES6 HOMER1 HUNK HYAL3 IDH2 IGDCC3 IGF2 IGFBPL1 IKZF1 IL17RD IL20RA IL6ST INO80C INSM1 ITPRIPL2 JAM2 JAZF1 KCNJ2 KIAA1191 KIF11 KIF15 KIF18A KIF18B KIF20A KIFC1 KLHDC8A KLHL23 KLHL8 KNL1 KRT16 LAMP5 LARGE2 LDLRAD4 LGR4 LIMA1 LIPG LMO3 LPAR1 LRP11 LRP4 LRRC17 LRRC58 LSP1 MAN1C1 MBNL3 MELK MFAP4 MMP28 MMS22L MYBL2 NANOS1 NCAPG NCAPH NEBL NEURL1B NEUROD1 NIPA2 NRTN NTNG1 OIP5 OPRD1 ORAI2 P2RY6 PBK PCGF5 PCLAF PCNA PCSK6 PDE5A PDGFRB PDLIM3 PDZD2 PDZD7 PDZRN3 PEAR1 PGF PIEZO2 PIK3AP1 PIMREG PLA2G4A PLAC1 PLEKHA6 PLEKHF2 PLXNA4 PPM1E PPP1R14A PPP1R16B PRKD3 PRKN PRR11 PRRX2 PTCHD1 RAD51AP1 RAPGEF4 RASEF RBP1 RD3 RELL1 RERG RGS16 RIMS3 RIPOR3 RNF150 RNF175 RNF38 RPS6KA5 RRM2 S1PR3 SACK1D SAMD15 SCD5 SCHIP1 SCN5A SCN7A SDK1 SEMA5B SH3RF3 SHF SHISA3 SIPA1L2 SKA2 SLC16A10 SLC17A5 SLC29A4 SLC2A6 SLC37A1 SLC44A3 SLC8A1 SLCO4C1 SLITRK5 SMC4 SMCO4 SOX11 SOX18 SPC25 SPSB4 SRRM4 SRSF1 STAC STOM STS SULF2 SUSD2 SUV39H2 SYN2 SYNCRIP TCF4 TCF7 TCP11L1 TICRR TK1 TLCD4 TLE3 TMEM215 TMEM64 TNS3 TOP2A TRABD2B TRAF1 TRAF3IP2 TRAPPC6A TRIL TRIM9 TRNP1 TRPA1 TSPAN11 TSPAN18 TUB TVP23B USH1C USP51 VCAM1 VIPR2 VSTM4 XRCC2 YEATS4 ZFPM1 ZNF488 ZNF853
Column: MOL2-19-808-s001.xlsx-SK-N-AS-LMNB1

Genes (429): ADAR AGO1 AGO2 AKAP8 ALYREF APTX AQR ARGLU1 ARHGAP36 ARID1A ARL6IP4 ATF2 ATF6 ATXN2L BAG2 BANF1 BCAS2 BCLAF1 BEND3 BLM BUB3 BUD31 CABIN1 CALM1 CAPRIN1 CASC3 CASZ1 CBFA2T2 CCAR1 CCDC97 CCNK CCNL1 CCT3 CCT6A CDC40 CDC5L CDK11B CDK12 CDK13 CEBPB CHD4 CHD7 CHMP2A CHTOP CLASRP CLK2 CNTN1 CPEB4 CPSF1 CPSF2 CPSF4 CPSF6 CPSF7 CPVL CRABP1 CRNKL1 CSDE1 CSTF3 CTBP2 CUX1 CWC22 DBH DBN1 DDX23 DDX3X DDX42 DDX46 DDX5 DDX50 DDX6 DGCR8 DHX15 DHX16 DHX30 DHX36 DHX57 DHX8 DHX9 DKC1 DNAJA3 DNAJC9 DPF2 DROSHA EIF3D EIF4A3 EIF4E EIF4G3 ELAVL1 ELAVL2 ELAVL4 EP300 EPB41L3 ERH ETV6 EWSR1 EYA1 FAM120A FARP1 FIP1L1 FTH1 FUBP1 FUBP3 FUS FXR2 FYTTD1 G3BP1 GAP43 GATA2 GATA3 GATAD2B GFRA2 GNAS GNB1 GNL3 GRWD1 H1-0 H1-10 H1-2 H1-3 H1-5 H3-7 HADHA HAND1 HAND2 HDAC2 HELZ HEXIM2 HIC2 HLTF HMBOX1 HMGA1 HNRNPA1 HNRNPC HNRNPDL HNRNPF HNRNPH1 HNRNPK HNRNPL HNRNPUL2 HOXC4 HOXD13 HP1BP3 HTATSF1 IGF2BP1 IGF2BP2 IGF2BP3 IKZF5 ILF2 ILF3 INSM2 ISL1 IST1 ISY1 KCTD20 KDM1A KDM6A KEAP1 KHDRBS1 KHSRP KMT2C KPNA1 LARP1 LARP4 LCOR LIN28B LRPPRC LYN MAB21L1 MAGOH MAP7D1 MATR3 MAX MAZ MCRIP1 MEX3A MKRN2 MOV10 MSANTD4 MSI1 MSI2 MTA2 MTA3 MTDH MYBBP1A MYCN MYEF2 MYL12B MYO1B NCBP2 NEURL4 NFX1 NKTR NOLC1 NONO NOP2 NUDT21 NUFIP2 OSBPL8 PABPC1 PABPN1 PARP2 PATZ1 PAXIP1 PCNP PEG10 PGAM5 PHB2 PHF5A PHGDH PHOX2A PHOX2B PKM PLRG1 PNN POLR2B POMGNT2 PPHLN1 PPIE PPIG PRDX1 PRKDC PRKRA PRMT1 PROX1 PRP4K PRPF19 PRPF3 PRPF38A PRPF38B PRPF4 PRPF40A PRPF6 PRPF8 PRRC2A PSIP1 PSPC1 PTBP1 PTPN23 PUF60 PUM1 PUM2 PYCR1 RAI14 RALY RBBP4 RBBP5 RBFOX2 RBM10 RBM14 RBM15 RBM17 RBM25 RBM27 RBM28 RBM39 RBM4 RBM5 RBM6 RBM7 RBM8A RBMX RBMXL1 RFC1 RMI1 RPA2 RPA3 RPTOR RSRC1 RTCB RTL1 RUVBL2 SAFB SAFB2 SAMD1 SAP18 SART1 SCAF1 SCAP SERBP1 SF1 SF3A1 SF3A2 SF3A3 SF3B1 SF3B2 SF3B3 SF3B4 SF3B5 SF3B6 SFPQ SFSWAP SKIC8 SLC16A1 SLC25A12 SLC25A3 SLC25A5 SLU7 SMARCA5 SMARCAL1 SMARCB1 SMARCC1 SMARCC2 SMARCD1 SMARCD2 SMC1A SMG6 SMG7 SMU1 SNRPA1 SNRPB2 SNRPD2 SNW1 SON SREBF1 SREBF2 SREK1 SRPK1 SRRM1 SRRM2 SRSF1 SRSF10 SRSF11 SRSF12 SRSF2 SRSF3 SRSF4 SRSF5 SRSF6 SRSF7 SRSF8 SRSF9 SSRP1 ST7 STAU1 STAU2 STRAP STRBP SUPT16H SYNCRIP TAF15 TBX2 TBX3 TCERG1 TCF12 TCF3 TCF4 TDP1 TFAM TFAP2B TFCP2 TFE3 TFEB TFIP11 THOC1 THOC2 THOC3 THOC5 THOC6 THOC7 THRAP3 TNRC6A TNRC6B TOP3A TOP3B TRA2A TRA2B TRIM29 TRIM71 TRPS1 TSLIG3A TTF2 TUFM TWIST1 U2AF1 U2AF2 UBAP2 UBAP2L UBN1 UBP1 UPF1 UPF3B USP10 USP42 VDAC1 VEZF1 VRK3 WDR33 WDR5 WDR77 WIZ WRN WTAP XAB2 XRCC1 XRCC5 XRCC6 XRN2 YBX1 YES1 YLPM1 YTHDC1 YTHDF1 YTHDF2 ZBED4 ZBTB10 ZBTB34 ZBTB39 ZC3H11A ZC3H13 ZC3H14 ZC3H18 ZC3H7A ZC3HAV1 ZCCHC3 ZCCHC8 ZFHX2 ZFHX3 ZFHX4 ZFR ZKSCAN1 ZNF219 ZNF281 ZNF318 ZNF326 ZNF384 ZNF512 ZNF638 ZNF655 ZSCAN29
Column: MOL2-19-808-s003.xlsx-TCF4_interactors_in_Kelly-Unnamed_0

Genes (425): ACIN1 ADAR AGO2 AIFM1 AKAP8 ALYREF AMOTL1 APLF APTX AQR ARGLU1 ARID1A ARID5B ARL6IP4 ASH2L ATF6 ATXN2L BAG2 BANF1 BCAS2 BCL11A BCLAF1 BLM BTBD10 BUB3 CAD CALM1 CALU CAPRIN1 CASC3 CBFA2T2 CBFB CCDC97 CCNK CCT3 CDC40 CDC5L CDK11A CDK12 CDK13 CDK9 CEP170 CHD1L CHD7 CHMP2A CHMP3 CHMP4B CIRSR CLINT1 CLOCK CORO1C CPSF1 CPSF2 CPSF4 CPSF6 CPSF7 CREB1 CSDE1 CTBP2 CUX1 DACH1 DBN1 DCAF7 DDX24 DDX39B DDX3X DDX46 DDX5 DDX6 DHX15 DHX30 DHX36 DHX9 DKC1 DNAJA1 DNAJA3 DNAJB6 DPF2 DR1 DROSHA EEF1A1 EIF4A1 EIF4A3 EIF4G3 ELAVL1 ELAVL2 ELAVL4 EP300 ERF ERH ETV3 ETV6 EWSR1 FAM120A FAM120C FANCM FAR1 FASN FBL FIP1L1 FOXC1 FUBP3 FUS FXR2 G3BP2 GATA2 GATA3 GATA4 GATAD2A GATAD2B GLO1 GNAI2 GNAS GNB1 GNL3 GTF2I H1-10 H1-4 H1-5 H2AZ2 H2BC18 H2BC21 H3-7 HADHA HAND1 HAND2 HDAC1 HDAC2 HELZ HEXIM2 HIRA HLTF HMBOX1 HMGA1 HNRNPAB HNRNPC HNRNPDL HNRNPF HNRNPH1 HNRNPK HNRNPR HNRNPUL1 HOXC4 HOXD8 HOXD9 HSPA5 HSPA9 HTATSF1 ID1 ID3 IGF2BP3 ILF2 ILF3 IMPDH2 INSM2 ISL1 IST1 KANK2 KCTD20 KDM1A KHDRBS1 KHSRP KLF16 KMT2C KMT2D KTN1 LARP1 LARP4 LCOR LDB1 LGALS3BP LIG3 LRPPRC LUC7L2 LUC7L3 LYN MAB21L1 MAB21L2 MACROH2A1 MAGOH MAZ MEIS1 MEIS2 MEX3A MGA MOV10 MSI2 MTA1 MTA2 NCBP1 NCBP2 NFAT5 NFIB NFIC NFIX NFXL1 NKTR NONO NOP2 NRBP1 NUDT21 NUFIP2 OSBPL8 PABPC1 PABPC4 PABPN1 PARP1 PARP2 PARP4 PATZ1 PAXBP1 PAXIP1 PBX1 PBX2 PBX3 PEG10 PGAM5 PHB2 PHF5A PHOX2A PHOX2B PHRF1 PIGT PKM PLRG1 PNKP PNN PNPLA6 POLB POLR2B PPHLN1 PPIG PRDX1 PRKDC PRKRA PRMT1 PRP4K PRPF19 PRPF38A PRPF38B PRPF4 PRPF40A PRPF6 PRPF8 PRPH PRRC2A PRSS12 PTBP1 PTPN23 PUF60 PURB RALY RBBP4 RBBP7 RBM10 RBM14 RBM17 RBM25 RBM27 RBM39 RBM5 RBM8A RBMX RBMXL1 RCOR3 RFC1 RIOK1 RMI1 RMI2 RP9 RPA1 RPA2 RPA3 RPTOR RREB1 RTCB RUNX1T1 RUNX2 RUVBL2 SAFB SAMD1 SAP18 SCAF1 SCAP SEC16A SERBP1 SF1 SF3A1 SF3A2 SF3A3 SF3B1 SF3B2 SF3B3 SF3B4 SF3B5 SF3B6 SFPQ SFSWAP SFXN3 SKIC8 SLC16A1 SLC25A3 SLC25A5 SLC25A6 SMARCA4 SMARCA5 SMARCAL1 SMARCB1 SMARCC1 SMARCC2 SMARCD1 SMARCD2 SMARCE1 SMN2 SMU1 SNRNP70 SNRPA1 SNRPB2 SNRPD2 SNRPD3 SNRPG SON SPTLC1 SREBF1 SREBF2 SREK1 SRPK2 SRRM1 SRRM2 SRRT SRSF1 SRSF10 SRSF11 SRSF2 SRSF3 SRSF4 SRSF5 SRSF6 SRSF7 SRSF9 SSB SSBP1 SSRP1 ST7 STAU1 STAU2 SUGP1 SUPT16H SYNCRIP TAF15 TBX2 TBX3 TCF12 TCF3 TCF4 TCF7L2 TDP1 TECR TEP1 TFAM TFAP2B TFCP2 TFE3 TFIP11 THOC2 THOC3 THOC7 THRAP3 TIGD2 TIGD5 TJP1 TMEM131 TOP1 TOP3A TRA2A TRA2B TSC22D1 TSHZ1 TSLIG3A TTC33 TTF2 TUBA1A TUFM TWIST1 U2SURP UBAP2L UBP1 UPF1 USP10 VEZF1 VRK3 WDR33 WDR5 WIZ WTAP XAB2 XRCC1 XRCC5 XRCC6 YBX1 YES1 YTHDF2 ZBTB10 ZBTB39 ZBTB43 ZBTB7B ZC3H14 ZC3H18 ZC3H7A ZC3HAV1 ZCCHC3 ZEB1 ZEB2 ZFHX2 ZFHX3 ZFHX4 ZFPM2 ZKSCAN1 ZNF281 ZNF318 ZNF384 ZNF423 ZNF521 ZNF638 ZNF827
Column: MOL2-19-808-s003.xlsx-TCF4_interactors_in_SK-N-AS-Unnamed_0

Genes (206): ACP1 AP2A1 AP2B1 ATAD3A ATAD3B ATP1A1 ATP2A2 ATP5F1A ATP5F1B ATP6V0A1 ATP6V0D1 BAG2 C1QBP CAD CANX CCT4 CCT5 CCT8 CEBPB CENPF CHD7 CIZ1 CLTC CNP CPVL CTNND1 CTPS1 CYFIP2 DARS1 DBH DDX21 DDX24 DNAJA1 DNAJA2 DYNLL2 EEF1A1 EEF1D EEF1G EEF2 EIF3H EIF3K EIF3L EIF4A1 EIF4G2 EIF4G3 ELAVL2 ELAVL4 EPRS1 FASN FLAD1 FLNC GARS1 GART GPHN GTF3C1 GTF3C2 GTF3C5 H1-10 H1-4 HACD3 HADHA HADHB HAND1 HAND2 HCFC1 HDAC2 HLTF HNRNPDL HNRNPK HNRNPL HNRNPUL2 HOXD9 HSD17B10 HSP90AA1 HSP90AB1 HSPA1B HSPA5 HSPA8 HSPA9 HSPB1 HSPD1 HSPH1 IDH2 INA KPNA3 KTN1 LANCL1 LARS1 LIG3 LMNA LRPPRC LSG1 LUZP1 MAP1B MAP2 MAP4 MAPK1 MAZ MCM3 MRPL12 MRPS18B MSH2 MTA3 MTDH MTHFD1 MTHFD2 MTPAP MYBBP1A MYT1 NDUFS3 NES NFAT5 NFRKB NOP56 NSUN5 NUMA1 OGT PAICS PAXIP1 PBX3 PHB1 PHGDH PKM PLEC PNKP POC5 POLR2B POLRMT PPP2R1A PRDX1 PRDX2 PRKRA PRMT5 PRPS1 PRRC2B PYCR1 RARS1 RBBP4 RBM17 RBMX RBPJ RFC2 RFC3 RPL35A RPN1 RPS24 RPS27A RTL1 RUVBL1 SAFB2 SEC23B SKP1 SLC16A1 SLC25A12 SLC25A13 SLC25A5 SLC25A6 SLIRP SREBF1 SREBF2 SRPRB ST7 STRBP SYNCRIP TARS2 TBL2 TCERG1 TCF3 TCF4 TCP1 TDP1 TDRD3 TECR TFAP2B TFAP4 TFE3 TFEB TIMM50 TOP1 TOP3B TRMT10C TRPS1 TTF2 TUBA1B TUBB TUBB2B TUBB3 TUFM TUSC3 TWIST1 UBTF USP7 VAPB VARS1 VPS4A WDR5 WDR6 XRCC1 YLPM1 YTHDF1 YWHAG ZBTB10 ZBTB43 ZFHX4 ZNF148 ZNF384
Column: MOL2-19-808-s005.xlsx-Sheet1-Gene

Paper: PMC11887674
